Paper: PMC10243600
Gene lists read by software from the paper's tables and supplementary files (Rummagene). Names were converted to human gene symbols, whatever the organism studied; row order is not kept.

Column: v1.xml-Table_1-Gene
Genes (31): ABCA7, ABI3, ACE, ADAM10, AGRN, APH1B, APOE, APP, BIN1, CASS4, CCDC6, CD2AP, CD33, CLNK, CLU, CR1, FERMT2, GRN, HAVCR2, HLA-DRB1, LILRB2, MS4A4A, NCK2, NTN5, PICALM, RIN3, SHARPIN, SORL1, TMEM106B, TNIP1, TREM2
